Gene lists read by software from the paper's tables and supplementary files (Rummagene). Names were converted to human gene symbols, whatever the organism studied; row order is not kept.

Genes (10): DKK1, DNMT1, HDAC1, HIPK3, ICAM1, ICAM3, ILF3, KDM1A, SIRT1, ZNF713
Column: mmc1.pdf-1-Unnamed_0

Genes (8): DKK1, DNMT1, HDAC1, HIPK3, ICAM1, ILF3, KDM1A, SIRT1
Column: mmc1.pdf-2-Unnamed_0

Paper: PMC12857291
